Source: Rummagene, which extracts columns of genes from supplementary tables. Genes are given as human symbols even where the study used another organism, and not in the table's order.

Genes (15): CCN1, COL1A1, COMP, CYP1B1, DLL1, ELANE, FAM20C, HAL, HIC1, KRT19, LIF, LOX, PAX3, SFRP2, SOCS3
Column: ol-20-02-1619.nxml--Symbol; ol-20-02-1619.nxml--Hub_gene
Caption: regression analysis was performed to evaluate Kaplan-Meier survival analysis results, which are presented in **Table III**  Cox proportional-hazards regression model analysis of the 15 hub genesCOMPDLL1CYR61HALSFRP2FAM20CSOCS3KRT19HIC1ELANECYP1B1LIFCOL1A1LOXPAX3

Paper: PMC7377174
